Paper: PMC9886283 (part 68 of 238)
Gene lists read by software from the paper's tables and supplementary files (Rummagene). Names were converted to human gene symbols, whatever the organism studied; row order is not kept.

Column: Table1.XLSX-target_module_up_symbol-Unnamed_247
Caption: Click here for additional data file
Genes (2109): AAK1 AARS1 ABCA1 ABCC1 ABCC2 ABCC5 ABCG1 ABCG2 ABCG4 ABHD4 ABHD6 ACAA1 ACAD10 ACAT2 ACBD3 ACBD4 ACE ACLY ACOT11 ACOT13 ACOT8 ACOT9 ACP5 ACTB ACTN3 ACVR1 ACVRL1 ADAM10 ADAM11 ADAM17 ADAM22 ADAM30 ADAMTS5 ADAMTSL2 ADAT1 ADCY3 ADCY8 ADGRB2 ADGRE5 ADGRF5 ADGRG1 ADGRL4 ADH1C ADIRF ADM2 ADO ADRB2 ADTRP AEN AFF4 AGFG2 AGGF1 AGK AGL AGO2 AGR2 AHCYL1 AHSA1 AIRIM AK2 AK5 AKAP1 AKAP5 AKAP6 AKAP9 AKIRIN1 AKR7A2 AKTIP ALCAM ALDH1L1 ALDH4A1 ALDH5A1 ALDOC ALG6 ALKBH1 ALOX5AP AMBRA1 AMD1 AMDHD2 AMPD1 ANAPC1 ANAPC13 ANAPC15 ANAPC5 ANGEL2 ANK1 ANKRD27 ANO2 ANP32A ANP32E ANXA7 ANXA9 AP1S2 AP3M2 AP4E1 AP5Z1 APBB2 APH1B APLP1 APLP2 APOBEC3G APOE APPBP2 APRT ARC ARFIP2 ARG1 ARGLU1 ARHGAP17 ARHGAP32 ARHGAP33 ARHGDIB ARHGEF10 ARHGEF10L ARHGEF16 ARHGEF2 ARHGEF26 ARHGEF7 ARID4B ARID5B ARL4C ARL6IP4 ARMCX1 ARMCX2 ARMCX4 ARPC1B ARPC4 ARPC5 ARSA ASF1B ASNS ASNSD1 ATAD3A ATAT1 ATF1 ATF3 ATF4 ATF5 ATF7IP ATG2A ATG4A ATG5 ATG7 ATIC ATM ATOSB ATP1B1 ATP2C1 ATP5F1D ATP5MC1 ATP5MG ATP6V0B ATP6V0E2 ATP6V1C1 ATP6V1E1 ATP9A ATR ATXN1 AURKA AUTS2 AVPR1A B3GALT4 B3GAT3 B4GAT1 BAAT BACE2 BAG1 BAIAP3 BAK1 BAMBI BANF1 BAZ1A BAZ1B BBX BCAT2 BCL2L1 BCL6 BCL7B BCLAF1 BDH1 BFSP1 BHLHE40 BHMT2 BIRC5 BLCAP BLMH BLTP2 BLVRB BMP2 BMP2K BMP4 BNIP3 BNIP3L BRCC3 BRD1 BRD3OS BRD8 BRPF1 BRSK2 BSN BTBD8 BUB1 BUB1B BUB3 BUD31 BYSL C10orf88 C10orf95 C2CD2 C2CD2L C2CD3 C2orf68 C3AR1 C3orf18 C5 CA12 CA4 CA5B CA6 CAB39 CAB39L CACNG2 CAD CADM1 CADM3 CALCOCO1 CALU CALY CAMK1D CAPN1 CAPN11 CAPNS1 CAPZA2 CARD10 CASC3 CASP10 CASP2 CASP7 CASS4 CBR1 CBX7 CCDC177 CCDC22 CCDC9 CCDC92 CCDC93 CCL11 CCL2 CCL23 CCN4 CCN5 CCNA1 CCNA2 CCND3 CCNE1 CCNF CCNH CCP110 CCR7 CCT4 CD151 CD22 CD68 CD93 CDC123 CDC16 CDC25A CDC25B CDC34 CDC42BPA CDC42EP2 CDCA4 CDCA8 CDH2 CDIP1 CDK1 CDK17 CDK19 CDK2AP1 CDK5R1 CDK6 CDK7 CDKN1A CDKN3 CEBPA CEBPD CEBPG CEBPZ CELF3 CELSR1 CEMIP2 CENPE CENPF CENPI CEP104 CEP72 CERK CES1 CFAP20 CGRRF1 CHD1 CHEK2 CHGA CHI3L1 CHKA CHKB CHL1 CHMP1B CHMP3 CHMP4A CHMP6 CHN1 CHP1 CHRD CHRDL1 CHST7 CIAO3 CIDEA CIDEC CIRBP CISD1 CKAP2 CKMT2 CLASP2 CLCN5 CLEC5A CLIP1 CLK4 CLN3 CLNS1A CMC2 CMTM6 CNDP2 CNIH1 CNN3 CNOT4 CNPY3 CNR2 CNTN2 CNTNAP2 COA1 COA4 COL13A1 COL8A2 COLGALT1 COLQ COMMD4 COPB2 COPS4 COPS5 COPS7B COPZ2 COQ2 COQ4 COQ6 COQ8A CORO1B CORO1C COXFA4L2 CPD CPSF1 CPSF4 CPSF6 CPSF7 CPVL CREBBP CRELD1 CRHR1 CRIP1 CRIPT CRISP2 CRISP3 CROCC CRTC3 CRYZ CRYZL1 CSE1L CSF3 CSGALNACT1 CSRNP2 CSTA CTIF CTNNAL1 CTPS1 CTSA CTSE CTSF CTSK CTSS CTTN CUEDC2 CUL7 CWH43 CXCL12 CXCL2 CXCR4 CYP26B1 CYP2D6 CYP3A4 CYP46A1 CYP4F11 CYTH1 DARS1 DARS2 DAXX DBF4 DBF4B DCAF1 DCBLD2 DCK DCPS DCTD DCTN1 DCXR DDB2 DDIT3 DDIT4 DDR1 DDX10 DDX19A DDX21 DDX27 DDX42 DDX5 DEAF1 DECR1 DEK DELE1 DENND2D DENND4A DENND6B DENR DERA DESI1 DESI2 DFFB DGCR8 DGKQ DHDDS DHX34 DHX8 DIP2A DKK3 DLC1 DLD DLK1 DMAC2L DMTF1 DMXL2 DNA2 DNAI4 DNAJA1 DNAJB1 DNAJB12 DNAJB5 DNAJB9 DNAJC17 DNAJC24 DNAJC7 DNAJC9 DNALI1 DNM1 DNMT1 DNMT3B DOCK9 DOLK DOP1B DPF1 DPF3 DPH2 DPP3 DPP6 DPY19L1 DRAP1 DSC1 DSCC1 DSTN DTNB DTX4 DUSP22 DUSP26 DUSP3 DUSP6 DVL1 DXO DYNC1I2 DYNC2I1 DYNLT3 DYRK1B DYRK3 E2F2 E2F4 E2F5 EAF2 EBAG9 EBI3 EBP ECE1 ECH1 ECHS1 ECI2 ECM2 EDC3 EDEM1 EDIL3 EED EFCAB14 EFHC1 EFL1 EFS EGF EGLN1 EGLN3 EGR4 EHD1 EIF2AK3 EIF2B1 EIF2S2 EIF3I EIF3J EIF4A2 EIF4B EIF4EBP1 EIF4G3 ELAVL1 ELF4 ELK1 ELK3 ELMO1 ELMO3 ELOVL6 EMC8 EML1 EMX2 EN1 ENO1 ENO2 ENPP4 ENTPD1 ENTREP3 EPB41L2 EPB41L4A EPHA3 EPHA4 EPHB2 EPHX3 EPM2A EPN2 EPN3 EPRS1 ERAP2 ERBB4 ERMAP ERN1 ERP29 ERP44 ESPL1 ESRP2 ESRRA ESRRG ETV6 EXOSC7 EXOSC8 EXOSC9 EXT2 EYA4 EZH1 EZH2 F10 F3 FABP3 FADS2 FAH FAIM FAM111A FAM120A FAM184A FAM193B FAM20B FAM216A FAM50A FAM53C FAM8A1 FANCG FAP FARP1 FAS FASN FASTKD5 FAU FAXDC2 FBLN2 FBXL2 FBXL6 FBXO11 FBXO28 FBXO3 FBXO38 FCGR2B FCHSD2 FCRL2 FDFT1 FEZ2 FEZF2 FFAR3 FGD6 FGF14 FGF5 FGFBP1 FGFR2 FGFR4 FGGY FGR FH FHL2 FICD FKBP14 FKBP3 FKTN FLOT2 FLT3 FLT4 FOCAD FOLR3 FOS FOSL1 FOXE1 FOXF2 FOXJ3 FOXN3 FOXO3 FOXO4 FRMPD1 FRMPD4 FRYL FSD1 FTO FXR2 FYCO1 FZD10 FZD4 FZD5 FZD7 GAA GAB1 GABARAPL1 GABARAPL2 GABBR2 GABPA GABPB1 GABRG3 GADD45A GAK GALK1 GALNS GALNT7 GAN GARRE1 GART GAS2 GAS6 GASK1B GATA2 GBP2 GCC2 GCK GDAP2 GDPD5 GEMIN4 GFI1 GFOD1 GFPT1 GFUS GGA1 GGCX GGNBP2 GHR GINS3 GIPC2 GIT2 GK GLI2 GLOD4 GLRX GLYR1 GM2A GMDS GMFB GMFG GNA11 GNA15 GNAO1 GNB2 GNB5 GNG12 GNPDA1 GNRH1 GOLGA1 GOLGA2 GOLGA5 GOLPH3L GOLT1B GON4L GORASP2 GPALPP1 GPATCH8 GPC1 GPER1 GPNMB GPR153 GPR157 GPR162 GPR176 GPR20 GPR85 GPRASP3 GPRC5B GPS1 GRAP2 GRB10 GRB2 GREB1 GRHL2 GRIA1 GRIA4 GRIK1 GRIN1 GRK4 GRM1 GRPEL1 GRTP1 GSPT2 GSTA1 GSTM3 GSTM4 GSTZ1 GTF2A2 GTF2E1 GTF2H1 GTF2H5 GTF2IRD1 GYS1 GYS2 H1-2 H2AC6 HACL2 HADHA HAUS3 HAUS6 HBB HBP1 HCCS HCN2 HDAC2 HDAC5 HDAC6 HDAC9 HDHD3 HDHD5 HEATR3 HECTD3 HEG1 HELLS HELZ HERC6 HERPUD1 HES1 HIC1 HIC2 HIGD1A HINFP HIPK1 HIPK3 HJURP HK2 HLA-C HLA-DMA HLA-DQB2 HLA-DRA HLA-DRB1 HLCS HLTF HLX HMGA2 HMGB1 HMGCR HMGN1 HMMR HMOX1 HNRNPF HNRNPR HOXA10 HOXA4 HOXA6 HOXC5 HOXC6 HP HPF1 HPN HPS1 HS2ST1 HS3ST3A1 HSD17B12 HSF1 HSPA12A HSPA1A HSPA4 HSPA5 HSPA6 HSPB3 HSPD1 HSPH1 HTN3 HTRA2 HUS1 HYAL1 HYOU1 IBTK ICAM1 ICAM3 ICAM5 ICE1 ICMT ID2 IDE IDH3G IDS IDUA IER3 IER5 IFFO1 IFIH1 IFIT3 IFNAR1 IFNGR2 IFRD1 IFT70A IGF2R IGHMBP2 IGSF1 IGSF9B IKBKB IKBKE IKZF1 IKZF5 IL13RA1 IL13RA2 IL1B IL21R IL2RG IL36R ILF2 IMP3 IMP4 IMPA1 IMPDH1 IMPDH2 ING4 INPP1 INPP4A INPP4B INPPL1 INSIG1 INTS11 INTS3 INTS8 IP6K1 IPO5 IQCE IRAK1 IRF7 IRX4 IRX5 ISG20 ITCH ITGA10 ITGA3 ITGAE ITGAX ITGB3BP ITGB5 ITIH2 ITM2B ITM2C ITPR3 IVL JADE1 JADE2 JAK3 JCAD JCHAIN JUN KANK2 KAT2A KAT5 KATNBL1 KATNIP KBTBD2 KCNA1 KCNA5 KCNAB2 KCNC4 KCNH6 KCNIP2 KCNJ2 KCNK10 KCNK3 KCNMB4 KCNN2 KCNN3 KCTD15 KCTD5 KDM5A KDM5B KDM6A KDM7A KEAP1 KHDC4 KHDRBS1 KHDRBS3 KIAA0319 KIAA0513 KIAA0753 KIAA1549L KIF14 KIF15 KIF21B KIF3C KIF5C KIFAP3 KIN KIT KITLG KLF2 KLF4 KLHDC2 KLHL18 KLHL21 KLHL27 KLHL9 KLK1 KNOP1 KPNA2 KPNA5 KRT10 KRT2 KRT32 KRT9 KYNU L3MBTL1 LACTB2 LAMB2 LAMTOR5 LARP6 LARP7 LAT2 LBR LCN2 LDAH LDB1 LDLRAD4 LGALS3BP LGI1 LGMN LIG1 LILRB1 LIN37 LIN7B LIPA LMO2 LMTK1 LMTK2 LNPEP LPAR2 LPGAT1 LPIN1 LPL LPXN LRCH3 LRP10 LRP3 LRPAP1 LRRC1 LRRC15 LRRC20 LRRC32 LRRN2 LSAMP LSM14A LSM14B LSM3 LSM6 LSM8 LSR LSS LTF LUC7L LY96 LYN LYRM2 LYST LZTR1 MACF1 MACO1 MAD2L1BP MADCAM1 MADD MAK16 MAL MAML1 MAMLD1 MAN2B1 MAN2C1 MANSC1 MAP1LC3B MAP2 MAP2K3 MAP2K5 MAP3K10 MAP3K11 MAP3K12 MAP3K13 MAP3K3 MAP3K4 MAP4 MAPK1IP1L MAPK8 MAPK8IP1 MAPK8IP2 MAPK8IP3 MAPKAPK2 MAPRE3 MARCKS MARK3 MAST2 MAST4 MAT2A MAU2 MAZ MBTPS1 MCM3AP MCOLN1 MCRS1 MCUR1 ME2 MED17 MED25 MED9 MEF2C MEGF8 MELK METAP1 METRN METTL22 METTL3 MFAP3 MGST2 MICALL1 MIEF1 MIER2 MILR1 MINDY1 MIS18A MKNK2 MKRN2 MLANA MLEC MLLT11 MMADHC MMP1 MMP2 MMP27 MMRN1 MOCS3 MOGS MOK MOSPD3 MPI MPZL1 MPZL2 MR1 MRM2 MRNIP MRPL11 MRPL12 MRPL16 MRPL17 MRPL20 MRPL24 MRPL42 MRPL44 MRPS11 MRPS12 MRPS35 MRPS7 MS4A2 MSANTD2 MSH6 MSL1 MSMO1 MSR1 MSRA MSRB1 MT1F MTCH2 MTERF1 MTFR1 MTHFD2 MTHFSD MTMR12 MTMR2 MTOR MTSS2 MTX2 MVD MVP MXD1 MXD4 MXI1 MYBPH MYC MYCBP2 MYF5 MYH14 MYH7B MYL6 MYLIP MYLK MYLK3 MYNN MYO10 MYO1B MYO1D MYT1 NAA35 NAALAD2 NAP1L4 NAPG NAT10 NBEA NCAPH NCBP1 NCDN NCF2 NCOA3 NCOA4 NCOR1 NCSTN NDC1 NDRG3 NDUFA6 NDUFAB1 NDUFAF4 NECAB2 NEDD4 NEK2 NEK3 NENF NEU3 NEUROD2 NFATC4 NFE2L1 NFIL3 NFKB2 NFKBIB NFKBIE NFKBIL1 NGDN NHLH1 NHLH2 NID1 NIF3L1 NIPA2 NIPAL3 NIPBL NIPSNAP1 NIT2 NMD3 NME4 NNT NOL4 NOLC1 NOP16 NOTCH1 NOVA2 NPAS2 NPC1 NPC2 NPDC1 NPM3 NPRL2 NPRL3 NQO2 NR1H2 NR4A2 NR4A3 NR6A1 NRAS NRN1 NRP2 NRSN2 NSA2 NSD1 NSD3 NTF3 NUCB2 NUCKS1 NUDCD3 NUDT2 NUP153 NUP205 NUP37 NUP58 NUP62 NUP88 NUP93 NUSAP1 NVL NXF1 NXF3 NXPH4 OAT OCRL OGFOD2 OGT OIP5 OPLAH OPRL1 OPTN OR10H3 OR12D3 ORAI3 ORC3 OS9 OSBPL2 OSER1 OSMR OSTM1 OVOL2 OXCT1 P2RX4 P2RX7 PACC1 PACSIN3 PAICS PAIP1 PAK1 PAK1IP1 PAK5 PAK6 PALLD PAM PAQR6 PARM1 PARP2 PARP4 PASK PATZ1 PAXBP1 PBXIP1 PCBD1 PCDH1 PCDH7 PCDHB12 PCDHB3 PCGF2 PCK2 PCMT1 PCNP PCSK2 PCSK5 PCYOX1L PCYT2 PDCD6 PDE1B PDE4B PDGFA PDGFB PDHA1 PDHB PDIA3 PDIA5 PDK2 PDYN PDZD8 PEBP1 PECR PEX10 PEX11A PEX12 PEX5L PFDN4 PFKFB1 PFKL PGAP1 PGD PGGT1B PGM1 PGM3 PGPEP1 PGRMC2 PHB1 PHC1 PHF1 PHGDH PHKA1 PHKB PHKG2 PHLPP1 PI4K2A PICK1 PIDD1 PIGB PIGH PIGP PIGT PIK3CA PIK3CB PIK3R3 PIK3R5 PIKFYVE PILRA PINK1 PIP4K2B PIP4K2C PISD PITRM1 PKIG PLA2G15 PLA2G4A PLAC8 PLBD1 PLCB3 PLEKHJ1 PLN PLOD3 PLPBP PLSCR1 PLTP PLVAP PLXNA1 PLXND1 PMAIP1 PMM1 PMP2 PMP22 PNKP PNPLA4 PNPLA6 POFUT2 POLDIP2 POLE2 POLI POLL POLR1C POLR1E POLR2C POLR2D POLR2I POLR3B POLR3G POLR3K POP1 POP5 POU6F1 PPA2 PPARD PPARG PPAT PPCDC PPFIA2 PPFIA3 PPFIBP2 PPIH PPOX PPP1R13B PPP1R15A PPP1R37 PPP1R8 PPP2CB PPP2R1B PPP2R2A PPP2R3B PPP4R1 PPP6R3 PPWD1 PRCP PRDM1 PRDM2 PRDX1 PRDX3 PRELID3A PRELP PRICKLE3 PRIM2 PRKACA PRKAG1 PRKAR1B PRKAR2A PRKCB PRKCG PRKCH PRKCQ PRKX PRMT1 PRMT5 PROS1 PROSER1 PROZ PRPS1 PRR15L PRR3 PRRX1 PRRX2 PRUNE1 PRX PSAT1 PSMA5 PSMB10 PSMB3 PSMB9 PSMC1 PSMD10 PSMD12 PSMD8 PSMD9 PSME1 PSME3 PSMF1 PSMG1 PSTPIP2 PTCD1 PTCD2 PTGES PTGES3 PTGIS PTGS1 PTGS2 PTH1R PTK2B PTP4A1 PTPN1 PTPN12 PTPN14 PTPN2 PTPN22 PTPN6 PTPRC PTPRH PTPRO PTPRZ1 PTS PTTG1IP PURA PUS3 PWP2 PXDC1 PXMP2 PXN PYCARD PYGL QPRT QSER1 QTRT1 R3HCC1 R3HCC1L R3HDM4 RAB11FIP2 RAB15 RAB1A RAB27A RAB31 RAB38 RAB3GAP1 RAB4A RAB4B RAB6B RAB7A RABIF RAC2 RACGAP1 RAD17 RAD21 RAD51 RAD54L2 RADX RAE1 RALY RANBP6 RAP1A RAP1GAP RAP1GAP2 RARRES2 RASA2 RASGRP1 RASGRP3 RBBP7 RBKS RBM14 RBM25 RBM26 RBM5 RBM8A RBP1 RCBTB1 RELB RENBP RER1 RETSAT RFC5 RFNG RGS2 RGS20 RGS5 RHOA RHOC RHOT2 RIC8A RIOK3 RIPOR1 RIT1 RIT2 RMDN3 RNASEH2A RNASEL RNF10 RNF115 RNF125 RNF126 RNF2 RNF208 RNF25 RNF43 RNMT RNPS1 ROBO4 ROR2 RPA2 RPGRIP1L RPH3AL RPIA RPL11 RPL15 RPL24 RPL30 RPL35 RPL36AL RPL39L RPN2 RPP30 RPP38 RPRD1A RPS16 RPS20 RPS25 RPS27L RPS6KA1 RPS6KA4 RRAGB RRBP1 RRP12 RRP1B RRP8 RRS1 RSAD1 RSF1 RSU1 RTCA RTN1 RUNX1T1 RUVBL1 RUVBL2 RXYLT1 S100A12 SAC3D1 SACM1L SACS SAMD14 SAMD9 SAP18 SAR1B SART1 SATB1 SBNO2 SBSPON SC5D SCAF4 SCAMP2 SCARB1 SCARB2 SCCPDH SCD SCG3 SCN2B SCP2 SCPEP1 SDC3 SDF4 SDHB SEC11A SEC23IP SEC24D SEC61B SEH1L SEL1L SELENOT SELL SEMA6B SENP7 SERINC3 SERPINB13 SERPINB6 SERPINB8 SESN1 SET SETD1B SETD2 SETD4 SFN SFRP4 SGCB SGCD SGPL1 SH2B3 SH3PXD2A SH3YL1 SHFL SHISAL1 SIGLEC7 SIGLEC9 SIRPA SIRT1 SIRT3 SIRT4 SIRT5 SIT1 SKAP2 SKIC2 SKIC8 SKP1 SLAMF8 SLC10A3 SLC11A2 SLC12A6 SLC12A8 SLC15A2 SLC15A3 SLC16A2 SLC17A5 SLC19A1 SLC1A4 SLC20A2 SLC22A5 SLC24A1 SLC24A2 SLC25A1 SLC25A14 SLC25A38 SLC25A4 SLC26A2 SLC27A2 SLC27A3 SLC28A3 SLC2A6 SLC2A8 SLC30A5 SLC30A9 SLC35A2 SLC35E2B SLC37A4 SLC38A6 SLC39A6 SLC3A2 SLC4A3 SLC50A1 SLC5A1 SLC61A1 SLC67A1 SLC6A16 SLC6A9 SLC75A1 SLC7A11 SLC8A2 SLC8B1 SLCO1C1 SLIRP SLTM SMAD3 SMARCA4 SMARCB1 SMARCC1 SMARCD1 SMARCD2 SMARCE1 SMC2 SMC4 SMNDC1 SMPD1 SMPD2 SMPDL3A SMPDL3B SNAI2 SNAP23 SNAP25 SNAPC1 SNAPC5 SNED1 SNF8 SNRPA1 SNRPB SNRPB2 SNRPC SNRPD1 SNRPF SNX11 SNX13 SNX6 SOCS2 SORBS3 SORCS3 SORD SORL1 SOS1 SOX12 SOX13 SOX18 SOX21 SOX3 SP100 SP3 SP4 SPAG4 SPAG7 SPART SPATA20 SPATA7 SPATS2L SPDL1 SPG21 SPIDR SPOP SPP1 SPR SPRED2 SPRYD7 SPSB1 SPSB3 SPTBN4 SPTBN5 SPTLC2 SQSTM1 SRC SRGAP3 SRP72 SRPRB SRPX2 SRRD SRRT SRSF3 SRSF4 SS18L2 SSBP1 SSBP2 SSBP3 SSR1 SSR4 SSRP1 SSX7 ST3GAL2 ST3GAL5 ST6GALNAC2 ST7 ST8SIA3 STAG3 STAM STAM2 STAP2 STEAP1 STEAP1B STEAP3 STIMATE STK10 STK17A STK38 STMN1 STN1 STOML1 STRN4 STS STT3A STX16 STX4 STX6 STXBP1 STXBP3 STXBP6 STYK1 SUCLG2 SULT1A2 SUPT4H1 SUPT7L SURF2 SUSD4 SUSD6 SUV39H1 SUZ12 SYF2 SYK SYN1 SYNCRIP SYNE2 SYNRG SYP SYPL1 SYT5 TAC1 TACC3 TAF13 TAF1C TAF6L TAF7 TANC2 TAP1 TARBP2 TASL TATDN2 TBC1D17 TBC1D19 TBC1D22A TBC1D31 TBC1D4 TBC1D9B TBCC TBL1X TBP TBPL1 TBXA2R TCEA1 TCEA2 TCEAL4 TCEAL9 TCERG1 TCP11L1 TCTA TCTN1 TDP1 TDRD7 TDRKH TENT5A TEP1 TERF2IP TERT TES TESK2 TF TFAP2A TFAP2C TFE3 TGFB3 TGFBR2 THAP7 THRA THSD7A THUMPD2 TIE1 TIMELESS TIMM10 TIMM13 TIMM22 TIMM44 TIMM8B TIMP2 TIPIN TIPRL TJAP1 TLR3 TLR4 TLR7 TM2D3 TMC5 TMC6 TMEM106C TMEM127 TMEM140 TMEM165 TMEM168 TMEM222 TMEM243 TMEM33 TMEM39B TMEM41B TMEM53 TMEM59 TMEM59L TMEM80 TMEM8B TMEM9B TMT1A TMX1 TMX2 TNFAIP1 TNFAIP3 TNFRSF10D TNFRSF12A TNFSF8 TNMD TNNI2 TNNI3 TNS4 TOB1 TOB2 TOM1 TOM1L2 TOMM20 TOMM34 TOP1 TP53BP2 TP73 TPX2 TRAIP TRAM2 TRANK1 TRAPPC10 TRAPPC2 TRAPPC3 TRAPPC6A TRHDE TRIAP1 TRIB1 TRIB3 TRIM13 TRIM15 TRIM21 TRIM31 TRIM45 TRMT1 TRMT1L TRNAU1AP TRO TROAP TRPM1 TSC22D3 TSC22D4 TSGA10 TSKU TSNAX TSNAXIP1 TSPAN32 TSPAN8 TTC12 TTC19 TTF2 TTLL7 TTPAL TUBA8 TUBB TUBB2B TUBB4A TUBB4B TUBB6 TUBG1 TUBGCP4 TUSC2 TUSC3 TWF2 TXLNA TXNIP TXNL4A TXNRD1 TYROBP U2AF1 UAP1 UAP1L1 UBE2A UBE2J1 UBE2L6 UBE2S UBE3B UBE3C UBFD1 UBP1 UBQLN2 UBR7 UBXN4 UFM1 UGGT2 UGT8 UNC13A UNC13B UNC5B URB2 URGCP URM1 UROS USP1 USP18 USP27X USP39 USP47 USP48 USP7 UTP11 UTP14A UVRAG VAPB VAT1 VAV3 VCAN VGLL4 VPS11 VPS13B VRK1 VSTM4 VWA5A WAPL WASF2 WASHC5 WBP11 WDR12 WDR25 WDR3 WDR45 WDR47 WDR7 WFDC1 WFS1 WIF1 WIPI1 WIPI2 WNT4 WNT7A WSB2 XBP1 XDH XPO1 XPO7 XPOT YARS1 YIPF1 YLPM1 YPEL5 YTHDF1 YWHAB ZBTB1 ZBTB11 ZBTB17 ZBTB18 ZBTB35 ZBTB39 ZBTB43 ZBTB48 ZC2HC1A ZC3H12A ZCCHC24 ZCCHC4 ZDHHC24 ZDHHC3 ZER1 ZFP36 ZFR2 ZFYVE26 ZKSCAN4 ZMIZ1 ZMYM2 ZMYM5 ZNF106 ZNF117 ZNF12 ZNF154 ZNF16 ZNF174 ZNF200 ZNF211 ZNF212 ZNF222 ZNF225 ZNF227 ZNF236 ZNF24 ZNF248 ZNF266 ZNF274 ZNF276 ZNF277 ZNF280D ZNF281 ZNF318 ZNF335 ZNF33B ZNF354A ZNF415 ZNF451 ZNF500 ZNF506 ZNF510 ZNF557 ZNF589 ZNF592 ZNF609 ZNF652 ZNF654 ZNF667 ZNF675 ZNF688 ZNF83 ZNF839 ZNHIT3 ZNRD2 ZW10

Column: Table1.XLSX-target_module_up_symbol-Unnamed_248
Caption: Click here for additional data file
Genes (2016): AARS1 ABCA7 ABCC5 ABCC8 ABCD3 ABCE1 ABCF1 ABCF3 ABHD10 ABHD4 ABHD6 ABT1 ACAA1 ACAD10 ACAN ACAT1 ACAT2 ACE ACIN1 ACLY ACOT11 ACSM5 ACTR10 ACVR1 ACVRL1 ADA ADAM10 ADAM15 ADAM17 ADAM22 ADAM30 ADAMTSL4 ADAP2 ADAT1 ADCY2 ADCY3 ADCY6 ADCY9 ADGRE5 ADGRF5 ADGRG1 ADRB2 ADSL AFAP1 AFDN AFG3L2 AGGF1 AGL AGPAT1 AGR2 AIMP2 AIRIM AKAP6 AKAP7 AKAP8 AKAP8L AKAP9 AKR1C3 AKR7A2 AKR7A3 AKT3 ALDH18A1 ALDH1A3 ALDH5A1 ALDH9A1 ALDOA ALDOC ALG8 ALKBH1 AMBRA1 AMD1 AMDHD2 ANAPC15 ANAPC5 ANG ANGPTL4 ANK1 ANKMY2 ANKRD10 ANKRD36 ANKRD49 ANKRD6 ANO1 ANP32A ANP32B ANXA7 AOAH AP3D1 AP3M2 AP4E1 AP5Z1 APBB2 APLNR APLP1 APOL3 APOL6 APPBP2 AQP4 ARAP3 ARF1 ARFGAP1 ARFIP2 ARHGAP19 ARHGAP25 ARHGAP33 ARHGEF10 ARHGEF15 ARHGEF4 ARHGEF7 ARID1A ARID5B ARK2N ARL4C ARL6IP5 ARMC1 ARMCX1 ARMCX2 ARMCX4 ARMCX6 ARPC1B ARSD ASAH1 ASF1B ASIC3 ASPN ASTN1 ATAD2B ATAD3A ATF1 ATF3 ATG13 ATG2A ATG4B ATMIN ATP13A2 ATP2C1 ATP5F1E ATP5MC3 ATP5MG ATP6V0D1 ATP6V1D ATP6V1E1 ATP7A ATP7B ATPAF2 ATR ATRAID ATRX AURKAIP1 AXIN1 B3GALT4 B4GAT1 B9D1 BACE2 BACH2 BAMBI BANF1 BANP BAZ1A BBS9 BCL11A BCL2L10 BCL7B BCLAF1 BDH2 BECN1 BEST1 BEX3 BGN BHLHE40 BIN1 BIRC5 BLCAP BLK BLMH BLTP1 BLTP2 BLVRA BMI1 BMP4 BNIP3 BNIP3L BOLA1 BPGM BRCA1 BRCC3 BRD2 BRD4 BRD8 BRF2 BRINP2 BRWD1 BTBD1 BTBD2 BTBD8 BTK BUB1 BUB3 BZW1 C10orf95 C11orf24 C17orf75 C2CD2 C2CD2L C3AR1 C5 CA4 CA5B CAB39 CACFD1 CACNA1C CACYBP CADM1 CALCOCO1 CALD1 CALM3 CALU CAMSAP2 CAMTA2 CANT1 CAPZA1 CARD14 CARD9 CARF CARMIL1 CASK CASP10 CASP2 CAV2 CBLB CBX1 CBX4 CBX5 CBX6 CBX7 CCDC106 CCDC28A CCDC47 CCDC59 CCDC88A CCDC9 CCDC92 CCDC93 CCL18 CCL2 CCL5 CCNA1 CCNA2 CCND1 CCNF CCP110 CCT2 CD180 CD1D CD36 CD47 CD74 CD9 CDC123 CDC25A CDC42SE1 CDC5L CDCA3 CDCA4 CDH2 CDH3 CDIP1 CDK1 CDK14 CDK19 CDK2AP1 CDK5R1 CDK6 CDKL3 CDKN1A CDKN2AIP CDKN3 CDO1 CDON CEBPA CEBPZ CELSR1 CEMIP2 CENPA CENPE CENPQ CEP70 CERK CERS4 CES1 CES2 CFLAR CGRRF1 CHCHD2 CHD7 CHD9 CHEK2 CHERP CHKB CHM CHML CHN1 CHP1 CHPF2 CHRNA10 CIAO3 CILP CISH CIT CITED2 CKAP5 CLASP2 CLDN5 CLDND1 CLEC3B CLIC2 CLINT1 CLPX CMA1 CMC2 CNGA1 CNKSR1 CNN2 CNOT4 CNPY3 CNTRL COA1 COASY COL15A1 COL18A1 COL1A1 COL1A2 COL4A2 COL6A3 COL9A1 COMMD3 COMMD4 COPB1 COPS3 COPZ1 COQ10B COQ3 CORO1C COX4I1 CPEB3 CPLANE1 CPLX2 CPNE6 CPOX CPSF7 CPT2 CPVL CRELD1 CREM CRIP1 CROT CRY1 CRYZ CS CSE1L CSGALNACT2 CSK CSNK1G1 CSNK1G2 CSNK2A2 CSRNP2 CTBS CTNNAL1 CTPS1 CTPS2 CTSF CTSL CUL5 CUTA CWC25 CXCL14 CXCL2 CXCL5 CXCL9 CXCR4 CYB561 CYB561D2 CYB5B CYB5R1 CYB5R3 CYCS CYP19A1 CYP1B1 CYP2D6 CYP46A1 CYP4F11 CYTH1 DAG1 DAP DAP3 DAXX DAZAP1 DBNDD1 DCAF16 DCAF4 DCAF8 DCLK2 DCP2 DCPS DCTD DCUN1D2 DDB2 DDIT3 DDIT4 DDO DDR1 DDRGK1 DDX23 DDX39A DDX46 DDX54 DEK DELE1 DENND2A DENND2B DENND2D DENND5B DENND6B DENR DEPDC5 DEXI DFFB DGKI DHCR7 DHDDS DHRS12 DHRS7 DHX29 DHX32 DIS3 DKC1 DLD DLG4 DLGAP5 DMAC2L DMPK DMTF1 DNAAF1 DNAAF2 DNAJB1 DNAJB2 DNAJB9 DNAJC10 DNASE1 DNM1 DNMT1 DNMT3B DNTTIP2 DOCK3 DOCK4 DOCK9 DOK5 DOLK DPP3 DPP6 DPT DRAP1 DRICH1 DSC1 DSCC1 DSG3 DTX3 DUS1L DUSP14 DUSP22 DUSP3 DYNC1H1 DYNLRB1 DYRK1B DYRK3 DZANK1 E2F2 E2F4 E2F8 E4F1 EAPP EBP ECH1 ECHDC1 ECHS1 ECPAS ECT2 EED EFCAB14 EFHD2 EFNB3 EGF EGLN1 EGR1 EGR3 EHBP1 EHHADH EIF2AK3 EIF2B1 EIF3B EIF3G EIF3L EIF4A3 EIF4B EIF4EBP1 EIF4EBP2 EIF4G1 ELAPOR1 ELF4 ELF5 ELK3 ELMO2 ELOC ELOVL4 ELSPBP1 EMC3 EMC6 EML3 EMP3 EMSY EN1 ENDOD1 ENG ENO2 ENO3 ENTPD3 ENTPD4 ENTREP2 EPAS1 EPB41L2 EPHA2 EPHB1 EPHB4 EPN2 EPRS1 ERAP1 ERAP2 ERCC3 ERCC5 ERH ERLIN1 ERP29 ESD ESPL1 ETNK1 ETV6 EXOSC8 EXOSC9 EYA1 EZH1 EZH2 F10 FADS1 FAIM FAM111A FAM174C FAM193B FAM20B FAM216A FAM222B FAM8A1 FANCG FANCI FANCL FARS2 FAS FBXL14 FBXL15 FBXL18 FBXL6 FBXO11 FBXO2 FBXW4 FCGR2B FCRL2 FDFT1 FEN1 FERRY3 FFAR3 FGF5 FGFR3 FGGY FHL1 FHL2 FHOD3 FIBP FIG4 FKBP14 FLII FLNA FLVCR2 FMNL1 FOS FOSL2 FOXA1 FOXC1 FOXE1 FOXM1 FOXO3 FOXO4 FPGS FPGT FPR3 FRAT1 FRAT2 FRG1 FRMPD4 FRS2 FRY FRYL FST FSTL1 FUBP3 FUCA1 FUT1 FUT8 FZD10 FZD5 GAA GAB2 GABARAPL2 GABBR1 GABBR2 GABPB1 GABRA4 GABRB3 GABRG2 GAD2 GADD45A GADD45GIP1 GAL GALE GALT GAN GARRE1 GATA2 GATA3 GBX2 GCK GCLM GDPD5 GEMIN4 GFOD1 GFPT1 GFPT2 GFUS GGCX GGNBP2 GHITM GHR GID4 GIPC1 GJB3 GK3 GLI2 GLOD4 GLRX GLRX3 GLRX5 GLUL GM2A GMIP GMPPA GMPR2 GNA11 GNA13 GNA15 GNAI1 GNB5 GNG10 GNG5 GNPDA1 GNRH1 GOLGA2 GOLGA8A GOLGB1 GPALPP1 GPATCH2L GPATCH3 GPATCH8 GPC1 GPD1L GPER1 GPKOW GPLD1 GPN3 GPNMB GPR107 GPR132 GPR143 GPR161 GPR176 GPR22 GPR85 GPR87 GRB10 GRB2 GRIA1 GRIA3 GRIN1 GRK5 GRN GRSF1 GSPT1 GSR GSTA1 GSTA3 GSTM4 GSTZ1 GTF2A2 GTF2B GTF3C2 GTF3C5 GTPBP2 GUSB GYG2 H1-2 H2AC6 H2BC12 H2BC21 H2BC5 HADHB HARS2 HAS1 HAUS4 HBB HBP1 HCK HDAC1 HDAC5 HDAC6 HDC HDDC2 HDGF HDGFL3 HECTD3 HERC6 HERPUD1 HEXA HIC2 HIF3A HIGD2A HIPK3 HIRIP3 HIVEP1 HJURP HK1 HK2 HK3 HLA-DMA HLA-DRA HLA-F HMG20B HMGA1 HMGA2 HMGB1 HMMR HMOX1 HNRNPA2B1 HNRNPF HOOK2 HOXA10 HOXA11 HOXB7 HOXC6 HOXD11 HP HPCAL1 HPS1 HRH3 HRK HS2ST1 HS6ST1 HSD17B10 HSD17B11 HSF1 HSF4 HSP90AB1 HSPA12A HSPA1A HSPA2 HSPA6 HSPA8 HSPD1 HTRA1 HYOU1 IARS2 ICAM1 ICAM3 ICMT ICOSLG ID2 ID4 IDE IDO1 IDS IER3 IFFO1 IFI27 IFI44 IFIT1 IFIT3 IFNAR1 IFNAR2 IFRD1 IFT22 IFT38 IFT74 IFT88 IGF1R IGF2BP2 IGF2R IGFBP3 IGFBP4 IGHMBP2 IKBKB IKBKE IKZF1 IL11 IL17RA IL1B IL1R1 IL27RA IL2RG IL4R ILF2 ILK IMP3 IMPDH1 IMPDH2 ING1 INHBB INPP1 INPP4A INPP4B INPP5B INSIG2 INTS3 IP6K1 IP6K2 IPO7 IPPK IQSEC2 IQSEC3 IRF2BP1 IRF7 IRF9 IRX5 ITGA1 ITGA3 ITGB1BP1 ITGB1BP2 ITM2B ITPKA ITPR2 JADE1 JADE2 JCHAIN JMJD4 JMJD6 JOSD1 JUN KANSL1L KAT2A KATNIP KCMF1 KCNAB3 KCNB1 KCNC4 KCND1 KCND3 KCNIP1 KCNIP2 KCNJ2 KCNJ4 KCNK1 KCNK10 KCNMA1 KCNMB4 KCNN1 KCNN3 KCNQ1 KCNQ2 KCTD13 KCTD15 KCTD5 KCTD9 KDELR2 KDM3A KDM4C KDM5A KDM5C KDM6B KDR KDSR KEAP1 KHDC4 KHSRP KIAA0040 KIAA0513 KIAA0753 KIF11 KIF14 KIF17 KIF20A KIF5C KIN KIT KLHDC2 KLHDC8A KLHL12 KLHL21 KLHL22 KLHL24 KLHL27 KLHL9 KLK1 KNOP1 KPTN KRR1 KRT10 KRT14 KRT16 KRT32 KRT9 KTN1 KYNU L2HGDH LAGE3 LAMA3 LARP4 LASP1 LBR LCN2 LDHA LDLR LEMD3 LEPR LFNG LGALS8 LGMN LIF LIFR LIG1 LILRB2 LIMK2 LIMS2 LIN37 LINS1 LIPA LMNB1 LMO1 LONRF3 LPIN1 LRP10 LRP12 LRP6 LRP8 LRRC15 LRRC20 LRRC23 LRRC8E LRRFIP2 LSM14A LSM3 LSM6 LTF LUC7L3 LY96 LYN LYRM1 LZTR1 M6PR MADD MAFG MAGEL2 MAK16 MAL MALT1 MAMLD1 MANF MAP1LC3B MAP2K1 MAP2K5 MAP3K4 MAP4K4 MAP7 MAP7D1 MAPK14 MAPK1IP1L MAPK7 MAPKAPK3 MAPKBP1 MAPRE3 MAPT MARK4 MAST2 MAST3 MAU2 MBD2 MBNL1 MBTPS1 MCC MCCC1 MCCC2 MCM10 MCM3 MCM3AP MCM4 MCM6 MCOLN1 MCOLN3 MCPH1 MCTP1 MCUR1 MDFIC MDH1 ME2 MED12 MED15 MED16 MED25 MED6 MED8 MED9 MEF2C MEIS2 MELK MEOX1 METAP1 MFAP1 MFGE8 MFN2 MGAT3 MGAT4A MGAT4B MGLL MGST2 MICALL1 MID1IP1 MID2 MINDY1 MINDY2 MINPP1 MKNK1 MKRN2 MKS1 MLLT11 MLYCD MMP1 MMP15 MMP19 MMP28 MMRN2 MMUT MN1 MNAT1 MOCS1 MOK MOSPD1 MOSPD2 MPC2 MPPED1 MPRIP MR1 MRPL16 MRPL17 MRPL19 MRPL20 MRPL23 MRPL3 MRPL35 MRPL40 MRPL48 MRPS16 MRPS28 MRPS30 MRPS34 MRPS7 MSH3 MSRA MST1 MT3 MTCH2 MTCL1 MTCL2 MTHFD2 MTOR MTREX MTSS2 MTX2 MVD MVP MXRA5 MYBL2 MYC MYCBP2 MYG1 MYH7B MYH9 MYO1D MYO6 MZF1 NABP1 NALF2 NAT1 NAV2 NBEA NBN NCAN NCAPG2 NCBP2 NCDN NCOA3 NDC80 NDOR1 NDST3 NDUFAB1 NDUFAF3 NDUFB3 NDUFB8 NECAP1 NECTIN1 NECTIN2 NECTIN3 NEK3 NELFE NEMP1 NET1 NEU1 NEU3 NEUROD6 NF1 NFATC3 NFIL3 NFKB2 NFKBIA NFKBIB NFKBIE NFKBIL1 NGLY1 NHLH1 NHP2 NIF3L1 NINJ1 NIP7 NIPAL3 NIPSNAP3B NIT2 NLRP1 NME3 NMNAT2 NMT2 NNT NOD2 NOL3 NOS3 NOSIP NOTCH1 NOVA2 NPC1 NPC2 NPIPA1 NPM1 NPR3 NPTX1 NPY NR1H2 NR2E1 NR2F2 NR5A2 NR6A1 NRBP1 NRCAM NRG1 NRIP2 NRN1 NSG1 NSUN3 NTAN1 NUAK1 NUCB1 NUCB2 NUDT9 NUP153 NUP205 NUP37 NUP50 NUP62 NUSAP1 OAS2 OGA OGG1 OLFML2A OMD OMG OPLAH OPRL1 OPTN ORAI3 ORC2 ORC3 ORMDL2 OSBP2 OSBPL2 OSGIN1 OSTF1 OXCT1 OXSR1 P2RY13 P3H4 P4HA2 PACC1 PACSIN3 PAICS PAK1 PANK4 PAPOLG PAQR4 PARD6A PARG PARM1 PARP2 PAX5 PAXIP1 PC PCCB PCDHB11 PCDHB3 PCDHGC3 PCGF1 PCGF3 PCK1 PCK2 PCLAF PCM1 PCMT1 PDCD1LG2 PDE6B PDE6D PDE8A PDGFA PDGFB PDHB PDIA5 PDLIM1 PDLIM2 PDXK PDZD8 PEBP1 PECR PELI2 PEMT PEX11A PEX14 PEX19 PFAS PFDN5 PFKL PGAP4 PGBD5 PGF PGPEP1 PGRMC1 PGS1 PHC1 PHF11 PHF20 PHF3 PHF7 PHGDH PHKG2 PHTF1 PIGB PIGP PIGR PIK3CA PILRA PIP4K2B PIP5K1C PISD PITRM1 PLA2G15 PLAAT4 PLAU PLCB1 PLCB3 PLD1 PLEKHA1 PLEKHG6 PLEKHJ1 PLK1 PLOD2 PLOD3 PLP1 PLPP3 PLS1 PLSCR1 PLVAP PLXNA2 PLXNA3 PLXNB2 PMAIP1 PNKP PNMA1 PNMA2 PNN PNOC PNP PNPO PNRC1 POFUT2 POLA1 POLA2 POLD4 POLDIP2 POLE2 POLR1C POLR2F POLR2H POLR2I POLR3D POMT1 POP1 POP5 POR PPA2 PPARD PPFIBP1 PPIH PPOX PPP1R11 PPP1R13B PPP1R15A PPP1R37 PPP2CA PPP2R2A PPP2R3A PPP2R3C PPP2R5B PPP3CA PPP3CB PPP4R3A PPP6R2 PPT1 PRC1 PRDM13 PRDX1 PRF1 PRICKLE3 PRKAA1 PRKAG1 PRKAG2 PRKCD PRKCH PRKCQ PRKCSH PRKX PRMT1 PRMT7 PRNP PRORP PROS1 PRPF18 PRPF4 PRPF8 PRR15L PRR3 PRRC2B PRRG2 PRUNE1 PSAT1 PSD PSIP1 PSKH1 PSMA3 PSMB3 PSMB9 PSMC3IP PSMC5 PSMD10 PSMD3 PSMD9 PSME1 PSME2 PSME4 PSMG1 PSMG2 PSTPIP1 PTCH2 PTDSS1 PTDSS2 PTGS2 PTK2B PTK7 PTN PTP4A2 PTPN11 PTPRB PTPRG PTPRN PTPRN2 PTPRO PUDP PUS1 PXN QSOX1 QTGAL R3HCC1L RAB11FIP2 RAB15 RAB27A RAB31 RAB4A RAB6B RABIF RAD51D RAD9A RAE1 RALGAPB RALGDS RALGPS2 RANBP10 RARRES1 RASA2 RB1 RBBP7 RBFOX1 RBKS RBM14 RBM25 RBM39 RBM41 RBM6 RBM8A RBMS1 RBMS3 RBMX RBP4 RCAN2 RCN2 REC8 RECQL RELB REPIN1 REPS2 RETREG3 RETSAT RFNG RFPL2 RGL2 RGS1 RGS17 RGS2 RHBDF2 RHCE RHEB RHOA RHOBTB1 RIBC2 RIC3 RIMS1 RIN3 RING1 RLN2 RNASEH1 RNF121 RNF122 RNF125 RNF139 RNF14 RNF144A RNF170 RNF216 RNF24 RNH1 RNMT RNPEPL1 ROBO1 ROBO3 RPA2 RPA3 RPAP3 RPIA RPL15 RPL34 RPL36AL RPL37 RPL39L RPL7 RPP30 RPP40 RPS15A RPS27A RPS5 RPS6KA1 RPS6KA6 RPS9 RRAGA RREB1 RRM1 RRP1 RRP15 RRP8 RRS1 RSAD1 RSU1 RTN2 RUBCN RUVBL1 RXYLT1 RYBP RYR3 S100A10 SAMD4B SAMM50 SAR1A SARAF SASH3 SATB1 SBNO1 SCAF11 SCAPER SCCPDH SCD SCML2 SCNM1 SCP2 SCYL2 SCYL3 SDF2 SDHAF1 SDHC SDR39U1 SEC11A SEC13 SEC24D SEC63 SEH1L SELENOT SELL SELPLG SEMA3C SEMA6A SEMA6B SENP3 SENP6 SEPHS1 SERGEF SERINC1 SERINC3 SERPINH1 SESN1 SETD3 SETDB1 SEZ6L SFN SFPQ SFXN3 SGCB SGCD SGPL1 SGSM2 SH2B1 SH3BP5 SH3GL1 SH3GLB1 SHC1 SHCBP1 SHLD2 SIDT2 SIGLEC8 SIX1 SIX2 SKIC2 SKIC8 SLC10A3 SLC12A5 SLC13A3 SLC17A5 SLC1A4 SLC20A1 SLC25A1 SLC25A11 SLC25A13 SLC25A15 SLC25A4 SLC27A2 SLC2A4RG SLC2A6 SLC34A2 SLC35A1 SLC35A3 SLC35B1 SLC35E2B SLC37A1 SLC37A4 SLC39A14 SLC50A1 SLC61A1 SLC66A2 SLC6A13 SLC9A1 SLCO3A1 SLIRP SLIT1 SMAD3 SMARCA5 SMARCB1 SMARCC1 SMARCD2 SMARCE1 SMC2 SMC4 SMCHD1 SMNDC1 SMO SMPD1 SMPD3 SMYD2 SNAI1 SNAP25 SNCB SNCG SND1 SNF8 SNRK SNRPD1 SNRPD3 SNRPE SNRPF SNRPN SNUPN SNW1 SNX11 SNX13 SNX6 SOCS2 SORBS1 SORBS3 SORT1 SOS1 SOX10 SOX2 SOX3 SOX4 SP100 SPAG4 SPAG7 SPATA2 SPCS3 SPDEF SPDL1 SPEG SPG7 SPHK1 SPP1 SPSB1 SPTBN2 SPTLC1 SPTLC2 SQOR SRC SRGAP3 SRP14 SRPRB SRPX SRRM1 SRRM2 SRSF3 SS18L1 SSBP1 SSBP2 SSH3 SSR1 ST13 ST18 ST3GAL5 ST6GALNAC2 ST7 ST8SIA1 STAG3 STAM2 STAMBP STAP2 STAR STARD5 STAT3 STEEP1 STIMATE STK10 STK25 STMN1 STMN3 STOML2 STON1 STRN STX1A STXBP1 STXBP5L STXBP6 STYK1 SUCLG2 SUGP1 SULT1A2 SUPT16H SUPT4H1 SUPT7L SUSD4 SUV39H1 SUZ12 SYF2 SYK SYN1 SYNC SYNCRIP SYNGR2 SYNGR3 SYNRG TAB2 TACC3 TADA3 TAF10 TAF2 TAF4B TAF7 TAGLN3 TAL1 TANC2 TAPBP TARBP2 TARS1 TATDN2 TBC1D2 TBC1D31 TBC1D5 TBC1D9B TBP TBR1 TBX1 TBX19 TBX2 TBX6 TBXA2R TBXAS1 TCAF1 TCEAL2 TCF21 TCF3 TCIM TCN1 TCTN1 TDP1 TECR TERF2IP TERT TEX261 TF TFCP2L1 TGFB2 TGFBR2 TGM3 THOC6 THOC7 TIAM1 TIMCC TIMM13 TIMM17B TIMM22 TIMM44 TIMM8A TIMP2 TIPARP TIPIN TJAP1 TJP1 TLCD3A TLE2 TLK2 TLR4 TLR5 TLR8 TMCC2 TMCO1 TMEM106B TMEM109 TMEM120B TMEM135 TMEM140 TMEM151B TMEM242 TMEM41B TMEM43 TMEM50A TMEM53 TMEM59 TMEM59L TMEM63A TMEM74B TMEM97 TMLHE TMOD3 TMPRSS4 TNFAIP2 TNFAIP3 TNFRSF10B TNFRSF1B TNFRSF9 TNIP1 TNNI3 TNNT3 TOMM34 TOP1 TOP2A TOPBP1 TOR3A TP53AIP1 TP53BP1 TP63 TPGS2 TPP1 TPP2 TPRKB TPX2 TRA2B TRAF6 TRAK2 TRAM2 TRANK1 TRAPPC2L TRAPPC6A TREM2 TRIB1 TRIM15 TRIM24 TRIM28 TRIM46 TRIM62 TRIM68 TRIP13 TRNAU1AP TRO TRPM2 TSC22D2 TSC22D3 TSEN34 TSGA10 TSNAXIP1 TSPAN6 TSPAN8 TSPYL2 TSR1 TTBK2 TTC22 TTK TUBB TUBB4B TUBB6 TUFT1 TULP4 TUT4 TWIST1 TXLNA TXLNG TXNDC15 TXNDC9 TXNRD1 TYRP1 UBAP2 UBB UBE2A UBE2B UBE2J1 UBE2L6 UBE2S UBE3A UBE3B UBIAD1 UBL3 UBN1 UBP1 UBQLN2 UBR7 UBTF UBXN1 UBXN4 UIMC1 ULK1 UMPS UNC119B UPF3A UQCRC1 UQCRC2 UQCRFS1 UQCRH UQCRQ USP1 USP13 USP15 USP16 USP19 USP6NL USP7 USP9X UTP20 UTP25 UTP3 VANGL1 VAPB VAT1 VAV3 VDR VEGFA VGLL4 VILL VOPP1 VPS13C VPS28 VPS4B VPS51 VPS72 VPS9D1 VRK1 VSTM4 VTI1B VWA5A WASF1 WASF3 WASHC4 WASL WBP1L WDR18 WDR37 WDR45 WDR46 WDR47 WDR7 WDR74 WDR82 WDTC1 WFDC1 WIF1 WIPF2 WNT6 WWOX XPNPEP3 XPO1 XPO6 XPO7 XPOT XRCC5 YBX1 YEATS2 YEATS4 YTHDF1 ZBTB1 ZBTB11 ZBTB22 ZBTB24 ZBTB35 ZBTB39 ZBTB43 ZBTB44 ZBTB48 ZBTB7B ZC3H11A ZC3H13 ZC3HAV1 ZFHX2 ZFP36L2 ZFR2 ZFYVE21 ZFYVE26 ZIC1 ZMYM1 ZNF10 ZNF12 ZNF124 ZNF132 ZNF134 ZNF140 ZNF154 ZNF175 ZNF195 ZNF222 ZNF235 ZNF24 ZNF274 ZNF276 ZNF318 ZNF324 ZNF337 ZNF350 ZNF428 ZNF430 ZNF45 ZNF451 ZNF473 ZNF500 ZNF506 ZNF550 ZNF557 ZNF586 ZNF589 ZNF609 ZNF638 ZNF669 ZNF688 ZNF75D ZNF76 ZNF79 ZNF821 ZNF839 ZNF93 ZNHIT6 ZSCAN32
